Paper: PMC11962000
Gene lists read by software from the paper's tables and supplementary files (Rummagene). Names were converted to human gene symbols, whatever the organism studied; row order is not kept.

Column: fnagi-17-1562453.nxml-Table_1-Gene
Genes (15): APP, CRHR1, DIMT1, DNM1, H2AX, HIF1A, KANSL1, KLF3, MAPT, NKX6-2, PSEN1, RUNX2, SYN1, SYN2, TNF
